Source: Rummagene, which extracts columns of genes from supplementary tables. Genes are given as human symbols even where the study used another organism, and not in the table's order.

Genes (1340): ITGB2, COL1A1, NAAA, TXNDC9, NFAT5, CTSB, FTSJ1, STAT1, DCUN1D3, ARHGEF1, TG, ABCC3, CDCA7, BSG, CSMD2, PTPN18, SLC16A3, NOD1, POLD1, PLIN3, NTM, MUC4, CAPN5, SEMA4A, PCDH1, ADCY7, POGLUT2, PI3, PODN, ABI3, CPPED1, VAT1, LOXL2, TCF3, RAB5C, TMEM176B, VAMP3, ANLN, PFKFB3, MYO19, FAM168B, ANGPT2, MMP1, GREM1, ABCC4, LAMA4, PER1, IQGAP1, IQGAP3, PYGB, STARD5, PLA2R1, FOXF2, ARL4A, VASP, SEMA7A, DNMT1, GSK3A, DDX39A, DAPP1, MGLL, PGM2L1, COL1A2, ST8SIA4, BCAS1, KNL1, KIAA1217, FGR, COL6A3, NLRC5, ARRB2, BMI1, BASP1, SOCS3, FBN2, AP3M1, CENPF, PYGL, PRRC2A, CCR7, PLXND1, CD1C, ATOSB, MAPRE2, HPN, UBQLN2, MMP19, IDH3B, SLC25A46, ZNF217, MYH11, PKM, CEBPD, TMEM119, HLA-DOA, UGCG, TYW1, TSPAN1, HNRNPLL, FADD, STK10, STS, ZYX, STIL, IGSF6, HOXB6, RUSC1, TWF2, EIF4ENIF1, RUNX1, CAMK2D, FEM1B, RTCB, EPSTI1, CPNE8, SAP130, XPO5, DTNBP1, KCNN4, CSK, TERF2, ADAM19, GALC, HSD11B1, EMB, NUTF2, LIPG, MRPL17, TGIF1, STX10, TFPT, NCKAP1L, APOBEC3G, BAK1, RCOR1, RASSF2, CBFB, ITGB7, TM6SF2, EMILIN1, GRHL1, DOCK9, EDIL3, LTBP4, KIF23, SLAMF7, DR1, CR1, LIPA, TMEM255A, CST2, RASA2, ANXA2, ZNF597, UBE2L6, RNF24, NT5DC2, DOP1B, TNFSF15, HJURP, AURKA, ZNF12, UBE2Q2, SKAP2, TWSG1, NCAPH, IER5, POU2AF1, TMC5, MYADM, JAML, CEP97, LAMB3, MRPL19, ABR, IDH3G, THBS1, KIFBP, TNPO2, CD3E, SLC17A9, KCTD5, DDHD1, SH2B3, SH3KBP1, C1QTNF5, NIN, CPSF2, ATP6AP2, ZMAT3, UBE2D1, TIAL1, EMP3, CDH11, ARPC2, ZEB2, PTPN6, DHX16, RAN, WASHC5, PNMA1, HLA-DRA, PTPN12, CDKN2B, MEX3C, TXNRD1, MMP11, PML, IL12RB1, WDR12, SEC23IP, MEAK7, DCK, RNF135, THEMIS2, BID, GET3, TBC1D2, TPM2, LMCD1, EFNA5, FLNA, HNRNPF, CELSR1, USP6NL, C1QC, OSMR, PPM1G, PARVG, FN1, PDK1, VDR, KRT16, WIPF1, IL1R2, ETHE1, IFI6, TNIP1, RAB22A, ROR2, XDH, OXCT1, ABCA1, ITGA5, SEMA3A, PITPNM1, RAD18, DNASE2, STK26, CTSO, DACT3, COL15A1, IRF4, IL10RA, CDCA2, TMBIM1, EXOC5, SPN, GOLPH3, IDI1, CAST, SLC38A1, TNFSF11, DSG1, APH1A, SLC6A14, GNS, SH3BP1, KPNA3, UQCC1, DNM2, COL5A1, ADGRA2, MBNL3, MKI67, CORO2A, LRRC20, CCNB1, ZNF341, DPYSL3, ZNF23, MAST2, MDFI, MCM5, CORO1A, TMPRSS3, DUSP5, TRPM2, PDPN, SLC2A14, MYLK, LYST, OSBPL10, TIAM2, ERCC6, GNB4, SLC25A24, SNIP1, PDLIM5, ACOT7, EPS8L3, SULF1, SCYL1, MTMR10, FMNL3, BCAR3, APLP2, AXL, ABLIM3, TRIR, ETS1, KLF16, PLEKHG2, PIK3C2B, TRIM14, TRAM1, LST1, GJB2, RDH10, PRMT5, GATA1, CAPNS1, TPRG1, ECM1, SDC1, CFAP97, TNFRSF10A, PM20D1, HVCN1, PPP2R5D, QKI, TYROBP, TRAPPC10, GBP5, CCNB2, VPS36, ARL13B, PACC1, BTG3, TOP1, MET, TOMM34, PHACTR2, CYB5R2, CPEB2, PLXDC1, PIP4P1, SLC2A1, REXO1, ANOS1, GINS1, FZD1, FYB1, HP1BP3, KRT19, ITGB1, SGCD, PANK2, SHCBP1, LGALS4, NINJ2, MRGPRF, MAP4K5, TSC22D2, DESI2, SRI, TCERG1, DEPDC1B, RIGI, CD27, SDR16C5, PABIR2, BMAL2, CD47, CALD1, ELP5, CMTM3, TGFBI, CUL4A, GPT2, KPNA1, RFX3, GAL3ST4, NUP214, P3H1, TCF4, DTX3L, SLC25A13, AURKB, CD8A, PTK6, TPBG, CXCL16, IFT80, PCSK6, PHLDA2, GNA15, DOCK1, DBN1, TGOLN2, LAT, GPHA2, CHSY1, EFHD2, CAPN1, NES, SLC44A4, ABTB2, CEMIP, PRSS22, CD68, PTGER2, CASP7, TSPAN15, SYNE2, CDCP1, GBP2, OASL, QTRT2, GAS7, CSGALNACT2, MCM2, TMEM200A, MLX, SREK1IP1, TGM2, GALNS, MRPS16, MAT2B, ADAM12, FAM20B, ARF4, SERGEF, SEMA3C, YEATS2, YTHDF1, PALM2AKAP2, LAMB1, LRRC8A, ZG16B, EXPH5, RENBP, SEC24D, PPIL4, TESK2, KLF5, USP32, TMC8, PFDN1, TMCC3, PRDM4, SLC35F5, IL10, TRIM37, GNAI2, FXYD3, NRAS, CSTB, OCIAD2, CIT, TES, MXRA8, ADH5, ATL3, MYOF, IL15RA, CCN4, ZDHHC9, PTPRG, GALNT10, ITGA3, FCGR2B, CAPG, TMEM59, GSN, TNFRSF11B, HDGF, F2R, HNRNPAB, KBTBD2, COL6A1, ALS2, COL5A3, LMNA, ELF4, CNOT11, IFNAR2, MAP3K4, ANKRD13C, ITGA11, DOCK5, AP1S2, EIF6, ITGB1BP1, MPV17L2, NFKBIB, NME1, CLSTN1, IRS1, NIPA2, SYNC, VCAN, CEACAM5, RAB8B, ARF6, POSTN, AKNA, CD96, FMNL1, SPOCD1, SLC30A4, PTK2B, SRSF1, KCNAB2, RBFOX2, MAP3K8, BST2, AQR, BAIAP2, MED28, WDR46, KIF13A, ERF, PPP1R3B, ZBP1, STYK1, NELFCD, NUDT3, CTHRC1, SEC14L2, LTBP1, ENDOD1, PLAUR, HERC4, MAP3K7, PFN1, EZH2, RORA, CHFR, MTDH, AUP1, COL2A1, SSH1, SMG5, VAC14, RGS10, STK39, TTYH3, IL4I1, PARN, ANKFY1, CNN3, ILRUN, PCNX1, PARP3, EAF1, GPR68, RHOG, ACOT1, HOPX, CSF2RB, PHIP, KIF13B, SERINC2, MX1, PTGIS, DHCR7, P2RX1, CD83, PFKP, GPR176, RAB8A, CTNND1, CDH3, ADAM8, ADAM28, MAP1A, EVL, STRA6, PLCD3, PHLDA1, TMEM44, HTT, ADAM22, MEX3B, ITGB3, CA9, WTAP, REST, FAT1, ZNF638, SLC9B2, CD109, MYB, PLXNA3, MPC2, RAB11A, EHMT1, PPP1CA, ATP6V1B2, TPRKB, COPA, C5AR1, WNT5A, NABP1, NOSIP, MARCKSL1, HK2, FAM168A, FUOM, IRF9, SGIP1, EPHB4, PCGF1, PAPPA, RHOA, NOD2, SLC38A6, ESYT2, GPD2, COL16A1, APOL6, KIAA0930, MACF1, MYO9A, SNX8, CD55, RFLNA, SACK1D, BARD1, PCGF3, SBNO2, PEPD, AGPAT1, PEDS1, ASAH1, HMGN4, SLFN5, EPS8, PTF1A, ZFC3H1, SCAMP2, PIK3R5, LRCH1, DRAP1, TTC39B, CGN, MIEN1, KPNB1, GRB2, RTKN2, ITGA4, PSMA1, PRR15, PTPRJ, SLC24A4, NR1I2, CCDC68, TMT1B, SGPL1, TRIM25, E2F7, MMS22L, FAM114A1, SERPINE2, TRAPPC5, DDX49, DYRK2, TRIM27, TPX2, EGLN3, CTNNAL1, DCHS1, MFAP2, TDG, DVL3, FOXM1, DSN1, NAV1, TEX11, C1QTNF3, SEC23A, PEX1, RELL1, UBE3A, ACSL5, IMMT, SLC36A1, LAIR1, LOXL1, PLCB3, DOCK2, STOM, MINDY3, TRIM33, NUAK1, PARVA, MICALL2, FHL2, BACE1, WDR70, GSG1L, RTL8A, LPIN2, SLC75A1, NETO2, HSPH1, SLFN11, CD38, CDS1, THBS2, IGFBP5, CTDSPL, UQCR11, LAMA3, SEMA6B, USP12, TLK1, WDR77, NELL2, RIN3, MTCH1, CSF1R, STAMBPL1, S100P, PTHLH, EXT1, ZDHHC7, LCK, PPP4C, TNS4, TLE3, RIC1, SPINT1, SRPK1, IARS2, ADGRF1, LEMD3, LRRC32, OPN3, ENOX2, MICOS10, ITGAV, PPP3CA, HERC6, CD48, SLK, DCTPP1, SMURF1, SUN1, POGK, RAD1, U2AF2, NSD3, GLI2, AGMO, CDHR2, CIMAP1B, CELF2, PLIN2, LDLRAD4, H1-3, MICAL2, SORBS3, ARFGEF1, NFE2L2, IGFL2, CELF1, HIP1, HK1, GALNT5, TNFRSF21, BUB3, CBLB, NEK2, CAND1, SLC20A1, DKK3, MAGOHB, TP53RK, CPZ, CTTNBP2NL, JUP, GNA13, G6PD, MOXD1, F3, LRP8, GSS, COPE, AKT1, MED14, ZDHHC20, DNASE1L1, NBN, E2F4, ASB13, SLC4A11, BCL10, SREBF1, TM6SF1, ACAP2, UBE2I, APOL4, HNRNPL, VILL, SLC24A3, SLC7A5, PLA2G7, MALL, B2M, PIP4K2A, APBB1IP, ADORA3, DENND1A, MED15, SLC2A5, CNP, KAT6A, KRT71, STMN1, TTL, MDFIC, LY9, MELK, ATP8B2, KLF12, INF2, FANCA, LAMTOR5, LAP3, MUC13, MMP28, SCHIP1, PLXDC2, RAI14, ZNF304, SLC12A6, SLC9A2, ROCK2, FAR2, FCGR3A, UBA6, CERS2, ARHGAP5, TGFB1I1, TGFB1, IMPDH1, SH3BGRL3, UNC5B, TMPRSS4, RNF145, MAP7D1, PDE10A, LAYN, KIF18A, DMD, VRK3, SERPINE1, WDFY1, EFNB2, PRXL2B, UNC119, AP1S3, DIAPH2, PARP12, SFXN3, TDP1, PIGO, DUSP6, RXYLT1, CIZ1, ATAD2, LYZ, BTN3A1, COL7A1, GMFB, MGAT2, KLK6, CAPRIN1, DAGLB, OSTM1, AMIGO2, PTGS1, DACT1, RARG, YAP1, TMEM154, FAM120A, CAMK2G, ANKRD11, ATP10A, SLC43A3, RETREG2, PPP2R2A, STX16, ADAM15, LY75, STK38L, TMEM248, TARBP2, OLFML2B, SH3PXD2A, SRGN, TNFRSF11A, MFSD11, CD81, FERMT1, BAX, PTPRE, SERPINH1, NLGN4X, BAIAP2L2, FAM110A, SPOCK2, PTPN9, GET4, IRAG1, C2CD5, PAQR8, ATP1B3, RASA1, CEP120, INPP5K, SLC7A7, SEC24C, ADGRG6, MYBL2, CAPRIN2, YWHAG, HAPLN3, SLC37A1, PROS1, IL21R, FBRS, CAMK2N1, TK1, TAFA5, SMARCA1, ZNF101, RBM12, SYNJ2, HGS, SLC17A5, CHST11, IPPK, CDC42, NID2, COMP, STRN3, CD6, SEMA4B, B3GALNT1, ARHGAP30, CDK13, CCSER2, PON2, COL17A1, PRRG4, C2, CLMP, LAMC2, MYO5A, TM7SF3, ARPC4, ZC3H12A, PLAU, NUDT1, PPP2R5E, UACA, CDH6, GIPC1, EPB41L3, RAB5IF, COPZ2, RASAL3, NOTCH3, BTBD10, HSDL1, COL6A2, CKAP2, PPP6R1, EDNRA, CD58, ACTR3, CCL19, SIGLEC10, TSPAN3, HACE1, DNAJC5, PSMB8, MIA, LNPK, ST6GAL1, LPAR1, ACTG2, UNC93B1, PTPRR, ATP4A, AIM2, LAMB2, MTMR2, SPIN1, SUPT16H, RFTN1, C3AR1, ATP6V1F, CHN1, COL11A1, PEX14, CD2, BIRC5, DDX1, ITGB4, CCNA2, SLC16A1, PRKAR2A, GFPT2, CRABP2, DOCK10, HEBP2, PCDH7, RGS3, SULF2, GNG10, STEAP2, GPAT4, SLC9A9, OSBPL3, SCNM1, HMGXB4, PSMD2, TNC, VCF1, HCK, LRP1, ERBB2, SPOPL, B4GALT2, NR2F2, S1PR2, RUMY4, CRIP2, UBAP2L, GPRC5A, PLSCR1, GLA, MMP9, MTMR11, MAOB, FAABTP, PSENEN, INIP, NUSAP1, KIF14, MGAT3, DTL, SPART, HEPH, SPOCK1, FNBP1, GPKOW, PCSK7, CYB5R4, TMEM185A, FEM1C, NME4, NFATC2IP, SLC25A39, PIM2, FERMT2, MFSD12, CUEDC1, PLEC, COL5A2, SNRPD3, OSBPL5, CDC25B, ZNF800, CMTM7, SCAF8, GORASP1, SYTL2, RNF149, TRIB2, CLTB, CTSD, PRELID3B, PLPP2, TMEM171, LGALS3BP, PLOD2, CLIC3, RPS6KA2, PTMS, CHST14, SRD5A1, SLA, COL12A1, GTPBP1, OAS3, WEE1, PSMF1, PTGFRN, CAPN10, ANXA6, AKR1B1, NCLN, AMPD3, MYCBP2, OSBPL7, NCAPG, FBXL5, CDCA5, ARHGAP9, GMIP, OGDH, CDK2AP1, ITPR3, STRN, NF1, PPARD, UBE2C, MYD88, RACGAP1, SKI, PPP1R16B, CDK19, VASH2, UBASH3B, RPS6KA4, CEBPG, TPP1, VEGFC, AIF1, SLCO4A1, AMFR, FBXW2, TFE3, RAB6A, CIART, ITGAM, R3HDM2, VAV3, EIF2B2, GPR35, KLC1, DGKH, TGFBR1, BUB1, KDSR, ARPC5, PSME4, ENTREP3, BBS2, B3GNT3, CLINT1, SPOP, PSMA7, COL3A1, PUF60, TNFSF13, SLC39A1, CAMK4, KNTC1, ROBO1, USP7, AREG, TSC22D3, PHLDA3, DDB1, CD180, ZNF7, GABRP, INPP5D, TET2, RHBDF1, OTULIN, KPNA4, PCDH18, FIBP, CCDC71L, JPT1, CRKL, HPSE, TGFBR2, ATXN2, IGFBP3, TRIM21, RAB23, KDELR3, STAM, TRIP6, SNX10, DCAKD, MFSD2A, USP39, ABCA3, DMXL2, TRIM15, BHLHE41, PLXNC1, TRIM29, SCEL, DEDD2, MDK, ADAMTS2, LTBP2, HPS4, MARVELD1, BTBD9, PTPN14, MN1, HDAC6, HOXB2, PSD3, TAP1, MACROH2A1, LPCAT4, ADGRE2, SIRPG, CCND3, ATP6AP1, MAGED2, SPG11, LMNB1, WWC3, SHC1, NXPE3, MLKL, SLBP, ADAMTS6, DOLPP1, KCTD7, OTUD5, AGO3, MRPS5, WARS1, ADA, HSPG2, PTPRA, TAGAP, MCM4, PSTPIP2, TDO2, KDM6A, SKA3, CYP2S1, NHS, FEZ2, HLA-DMA, INTS11, ECT2, STK17B, SAMSN1, RAC2, HCST, LIX1L, MRPL42, AFF4, CKAP4, RALY, PERP, STK38, CXCL5, EIPR1, MISP, PIP5K1C, ZNF513, SDCBP2, NRP2, TTYH1, MPZL1, INHBA, LYN, IL1RN, OSBPL8, CNRIP1, LGR5, CDKN3, TAGLN, DDX21, PIEZO1, CALM3, UBAC2, RHBDL2, SPRED1, LY6E, CNNM4, IDO1, TRAPPC8, NUF2, MYO18A, ACER3, RUNX2, ALG3, ZFAND6, MAPK14, ASAP2, MCMBP, HOMER3, PLAC8, CKAP2L, ARHGAP15, TNIP2, SDCBP, MALT1, SGO2, COL14A1, CENPM, MCM6, KLF7, TOP6BL, RARRES1, SPAG5, CTSS, PRELP, SLC35B3, PI4K2A, UBE2J1, TRPV2, SYNJ1, CAB39, THUMPD1, FCMR, APOBEC3D, PPP2R3C, CD28, CPXM1, MBOAT2, OAS2, SERPINB5, C1QB, LHFPL2, IFI30, SRSF4, TRIO, CLDN11, TMEM156, TBXAS1
Column: 41598_2017_3354_MOESM3_ESM.xls-2B-Unnamed_2
Caption: in total, 2,816 differentially spliced probe-sets, representing 1,354 protein-coding genes, were identified (Supplementary Table **S2A**)  Supplementary Table S2

Genes (548): SLC17A9, TM6SF1, ATOSB, DDX39A, APOBEC3G, B3GNT3, LGALS3BP, NID2, CDHR2, TNFRSF10A, IRS1, TOP6BL, NOD1, H1-3, SGIP1, COL12A1, CEBPD, FBN2, AGMO, SLC16A3, ATP8B2, KLF16, ROBO1, RASA2, VILL, TRPM2, P2RX1, SIRPG, TNFSF13, SAMSN1, AXL, STIL, RPS6KA4, SACK1D, MN1, PTGIS, MYOF, MICOS10, LIPG, SLC9A2, STK38, PSD3, GORASP1, APOBEC3D, OSBPL10, CAPN5, FANCA, CORO1A, FCMR, KLF5, SLC16A1, PNMA1, LRRC20, OASL, PLCD3, TSPAN1, HGS, LRP8, UBE2C, CDKN2B, SELENOM, COL11A1, PLEC, MX1, MICAL2, ANLN, FZD1, PTMS, FN1, MYB, FAR2, OSBPL3, LAMB1, G6PD, TMC8, NETO2, KNL1, AREG, GPHA2, YEATS2, GINS1, LAT, ADAM19, NOD2, MGLL, MELK, MLKL, GABRP, MEX3B, LAMB3, TFPT, CELSR1, SIGLEC10, TRIM29, SCEL, CXCL5, SPOCD1, GPRC5A, C2CD5, MFSD2A, COL2A1, CD38, PLXDC1, ADGRF1, ZNF513, ACOT7, CPXM1, CGN, MDFIC, IL21R, IRAG1, MEAK7, LRRC32, MCM4, TYROBP, MTCH1, OSBPL5, MYO18A, STRA6, DEPDC1B, KIAA0930, ANKRD11, MYH11, ABLIM3, IQGAP3, HOXB2, TAGAP, IDO1, OAS3, ITPR3, GAS7, MACROH2A1, LPCAT4, TGFB1I1, SMARCA1, PCDH1, GNA15, FOXF2, SBNO2, SPN, EPS8L3, MALL, CEP120, PARP3, ARPC4, LAMC2, BASP1, AP1S2, MED15, CCDC71L, CHSY1, SCHIP1, RHBDL2, HTT, DOCK5, CPZ, HOPX, LY75, AMPD3, CENPM, CCNB2, TRIM33, TDO2, TNPO2, MMP9, TDG, CAPG, SEMA6B, RUSC1, MYBL2, LOXL1, LOXL2, SLC2A5, RUNX2, LAP3, FGR, UNC93B1, CHST11, DNMT1, ADGRA2, COL5A1, MUC4, SLC9B2, CD83, COL6A3, PCSK6, MGAT3, CLTB, TBXAS1, COL16A1, TK1, NLRC5, PPARD, NCKAP1L, CHN1, TTYH3, VAV3, IGFBP3, SPRED1, GAL3ST4, INF2, IGFL2, UBE2I, TNFSF15, MMP19, TNS4, NINJ2, PTGS1, SULF1, PTPRR, C1QB, SLC2A1, CD27, TRIM14, AIM2, PAQR8, CD2, FMNL1, GPR176, TRIM21, NME4, SEC23A, XDH, STYK1, PIP5K1C, RGS3, CNNM4, SLC75A1, MYLK, RNF24, CDCA2, COL15A1, OAS2, TPBG, CAPN10, RETREG2, GLI2, MICALL2, CKAP2L, ADCY7, SPOCK2, CLIC3, CD3E, MAP7D1, AP1S3, LGR5, FHL2, TBC1D2, CCSER2, EMP3, SLC24A3, B2M, GSG1L, S100P, ROCK2, GBP2, ACTG2, GMIP, CSMD2, RUNX1, SLAMF7, INHBA, CD28, NIPA2, TMEM154, PI3, COL6A1, PEDS1, ADA, EPHB4, CYP2S1, IL10RA, PRR15, FMNL3, GALNT5, KCNAB2, MARVELD1, BID, TLE3, PRSS22, LMCD1, ITGB4, SDC1, RARRES1, WARS1, DKK3, RHBDF1, CEACAM5, TMEM171, ELP5, CCNA2, KLK6, EIPR1, MAST2, SERINC2, PCDH7, SLC4A11, ITGA11, ATP10A, CA9, MRGPRF, HPN, RTKN2, TESK2, SORBS3, KRT71, CST2, ECT2, ADGRE5, AURKB, PIK3R5, CD96, GPT2, UNC5B, PLAC8, SYNC, IL15RA, CORO2A, CIMAP1B, SEC24C, YWHAG, SLC7A5, NES, EVL, TOMM34, LCK, KCNN4, LAIR1, COL1A1, MAP1A, ITGB2, FEM1B, TRPV2, RAC2, CDS1, SYNE2, BCAS1, TNFRSF21, SCAMP2, HAPLN3, CEMIP, EGLN3, FADD, VEGFC, SH3BP1, PM20D1, SEMA7A, ZC3H12A, MAP4K5, CCN4, PIEZO1, PARVG, SDR16C5, UBAC2, ACOT1, MCM5, TM6SF2, BHLHE41, ST8SIA4, NCAPH, SULF2, EPSTI1, HLA-DRA, RIN3, MLX, MUC13, DACT3, FCGR3A, TNFRSF11B, NTM, PI4K2A, EPB41L3, TIAM2, NRP2, RHOG, INPP5K, GPR68, PLIN3, MISP, CIT, CSF2RB, GSS, PLEKHG2, COL3A1, GPR35, PLAU, STMN1, NUSAP1, TNFSF11, DPYSL3, COL1A2, POLD1, IER5, C2, DSG1, FOXM1, CD8A, CENPF, CD6, CCL19, DOCK1, TMEM200A, CAMK2G, FNBP1, LST1, KRT16, FBXL5, IFT80, ENOX2, DDX49, DUSP5, ABTB2, ARPC2, TGIF1, MFAP2, COL5A3, ADAMTS6, IRF4, FYB1, IL1RN, BAIAP2L2, NELL2, COL5A2, ZBP1, CCR7, RELL1, TAFA5, MKI67, TMEM44, CDH3, MCM2, SLC44A4, HLA-DOA, PLAUR, TGM2, SLCO4A1, REXO1, LTBP1, CTHRC1, DEDD2, ARPC5, HOXB6, EFNA5, ECM1, ADAM15, NCAPG, APOL6, COMP, LAMA3, ARHGEF1, ERCC6, BACE1, C1QTNF5, OLFML2B, LRRC8A, POU2AF1, BTBD10, DOP1B, PTPRE, ZNF101, RFX3, BUB1, DCTPP1, ITGB3, CDC25B, COL6A2, SH3KBP1, HSD11B1, ITGB1, DBN1, P3H1, MPV17L2, TMEM156, PTK6, FAM110A, LAMA4, TMEM176B, TPM2, HDAC6, RASAL3, ADAMTS2, PFKP, LTBP2, PACC1, PHLDA1, ADAM8, ITGA3, MARCKSL1, BAX, UBASH3B, OTUD5, EMILIN1, PTHLH, SNX8, C1QTNF3, TMPRSS4, VASP, ITGA4, NEK2, BCL10, WIPF1, UNC119, TP53RK, TPX2, GJB2, TTC39B, ENDOD1, THEMIS2, AIF1, PLXND1, SERPINE1, TMEM119, NHS, CHST14, NOSIP, ABI3, DAPP1, PDK1, PRXL2B, NR1I2, TGFBR1, TEX11, MMP11, SH2B3, DYRK2, ARHGAP9, ADAM12, MMP1, CYB5R2, ITGAM, COL17A1, E2F7, VDR, MTMR11, CD180, PARP12, RTL8A, WWC3, FXYD3, TRIM15, IL1R2, TCF4, PHLDA2, BMAL2, MACF1, TNC, HJURP, SSH1
Column: 41598_2017_3354_MOESM3_ESM.xls-2C-included_genes_555
Caption: in total, 2,816 differentially spliced probe-sets, representing 1,354 protein-coding genes, were identified (Supplementary Table **S2A**)  Supplementary Table S2

Genes (1144): FCGR3A, STK38, GORASP1, COL15A1, KLF12, ANXA6, ASAP2, UBE2I, MX1, KLF5, WWC3, COPA, PTGS1, NCAPG, CTSO, ABLIM3, PITPNM1, TAGAP, RASSF2, PLCB3, MYCBP2, KCTD5, B3GNT3, PTPRA, PROS1, SELENOT, PABIR2, KCNAB2, ATXN2, NME1, IL4I1, EFNB2, NTM, PPP3CA, OTUD5, ARHGAP30, ETHE1, PODN, CNP, TAP1, IARS2, ARHGAP15, BBS2, USP12, ADGRE5, CTSS, PPIL4, UQCC1, PLIN2, ATP6AP1, CLINT1, TRIO, PML, WDR70, HSPG2, NFAT5, ITGB3, DPYSL3, USP7, SCHIP1, TWSG1, DENND1A, GRB2, NT5DC2, MFSD2A, ADAM28, HSDL1, SKA3, NRP2, CLTB, CD8A, EMB, SLC7A5, SYNE2, RENBP, OSBPL3, SERPINE2, PSENEN, RASA2, MDFI, GREM1, ABCA3, CAPRIN2, UBE3A, ATP1B3, HLA-DMA, VDR, DEDD2, CHFR, CSF2RB, RAD18, NUTF2, LYST, COL12A1, CHN1, OAS2, MACROH2A1, MAP1A, TRAPPC5, GBP2, PCNX1, RALY, PTK2B, CDK13, GALC, KNTC1, DCK, CD83, NRAS, SLC25A46, YEATS2, MYLK, TGFBR2, EIF2B2, DEPDC1B, ARFGEF1, GPR35, KIFBP, LAMTOR5, SREK1IP1, RNF145, ZNF341, AFF4, KIF23, LRP8, TPRKB, FANCA, UBA6, ENTREP3, NIN, RARG, TMEM59, NAAA, PIK3C2B, PLIN3, SLBP, COL1A2, SEMA4A, ELF4, FBXW2, TRIR, VRK3, ZFAND6, CAPNS1, VILL, NFE2L2, CALD1, SCYL1, CAMK4, DDX1, VAT1, PTF1A, MYO18A, CDC25B, ARL4A, COPE, GPD2, ACTG2, BCL10, PTGFRN, TRIM25, SGCD, ANKRD11, BMI1, PLA2G7, PPP1R3B, ANGPT2, RIN3, LY9, CBLB, GMIP, RAB11A, CTHRC1, ETS1, ECT2, FMNL3, PIP4P1, ZG16B, LAMA3, FEZ2, DOCK5, DNM2, CIART, SLC20A1, AGPAT1, PAPPA, P3H1, TYW1, CTTNBP2NL, PIEZO1, TNS4, TFE3, BCAR3, MMP1, LY6E, TG, RTL8A, PTPRE, PDPN, RNF149, GSN, KNL1, FBXL5, SLCO4A1, GPAT4, DDB1, FEM1B, TOMM34, MARVELD1, GET4, TRIM33, MN1, VAMP3, STAT1, TSC22D3, BCAS1, NCLN, HPSE, SNX10, NABP1, ADGRA2, OGDH, MAGED2, LAP3, EPS8, TAGLN, RIGI, KIF14, WTAP, SEC14L2, TSPAN3, IGFBP5, HNRNPL, ANLN, IFNAR2, NCAPH, DTX3L, DCAKD, STX16, GIPC1, MMP11, FBRS, MICAL2, ZNF800, PLEC, HDGF, AXL, OSMR, DUSP5, RAB8A, YAP1, VPS36, CSGALNACT2, FERMT1, ZNF638, TMBIM1, C1QC, DDX21, KIF13A, SDCBP2, HEPH, PLSCR1, PUF60, MAP3K7, TXNRD1, ZNF597, TPRG1, CD38, RAB5C, SEC24C, DTL, COL17A1, MTMR2, SRPK1, UMAD1, TBC1D2, SRGN, TOP6BL, PLXND1, CR1, COL16A1, MIEN1, IGFL2, B2M, GABRP, DOCK2, CPNE8, SLC25A39, AQR, CSK, PLPP2, RELL1, PCDH18, TRIM37, TRIM27, SLC2A14, ST8SIA4, PCSK7, NBN, MET, SH3BP1, CIZ1, GSK3A, STRN, KPNA4, SPINT1, CORO2A, LYN, INIP, DOLPP1, ARHGAP5, EPSTI1, COL3A1, GNB4, SORBS3, DBN1, CRIP2, COL7A1, ZNF7, DOCK9, PDE10A, INPP5K, MTMR11, ACTR3, DNMT1, SEPTIN11, KIF13B, DNAJC5, CMTM7, MAPK14, SRSF4, DAGLB, PLEKHG2, LAMB3, UBAP2L, PDLIM5, BTG3, MFAP2, ZEB2, PFN1, ATP4A, UNC5B, TRAM1, KDSR, HK1, ZMAT3, BST2, SREBF1, SEPTIN9, CDK19, ATP10A, LEMD3, DCHS1, SNX8, ERF, PLXNC1, TRPV2, EIF6, PTPRJ, TNFRSF10A, SRI, PTGER2, SLC17A9, TMEM176B, TDO2, HMGN4, ARRB2, PAQR8, MLX, RAB23, KPNA3, SEPTIN3, PERP, OSTM1, MAST2, ITGB4, TM6SF1, CELF1, CASP7, FHL2, EIPR1, G6PD, PHIP, EXOC5, PFKFB3, B4GALT2, CD48, TGFB1, ANOS1, DNASE2, DKK3, HCST, MISP, CAST, FZD1, WDR46, SUPT16H, APLP2, ARHGEF1, CD58, AURKA, ADAM12, AP3M1, NELFCD, SLC16A3, MCM4, PPP1CA, CALM3, SCAF8, ZNF12, MAPRE2, HTT, MUC13, DRAP1, TSPAN15, PTPN18, COL6A3, MRPS5, CYB5R4, CD109, PSMA1, SKAP2, ITGAV, ABCA1, HSPH1, CD3E, GALNS, RBFOX2, FAM20B, SLFN5, HIP1, MAP3K8, TRIM14, STS, CFAP97, MXRA8, CCR7, INTS11, PEX14, RARRES1, PTPN9, PCGF3, STK10, SERPINE1, MTDH, QKI, TMPRSS4, GALNT10, ZNF217, HDGFL3, LAMB2, R3HDM2, SPOPL, TRIP6, TNFRSF11A, CDCA5, SEC23IP, COL6A1, MMS22L, CIMAP1B, USP32, LY75, TIAL1, SMG5, DGKH, TNFSF15, SERPINH1, TLK1, NAV1, WASHC5, STYK1, PIP4K2A, APBB1IP, SPART, KDM6A, CD47, MOXD1, LTBP4, SPOCK2, AREG, WARS1, OSBPL8, CEP120, MPZL1, SLC30A4, ADGRG6, E2F4, RGS3, DMD, BMAL2, CDH6, PRRG4, TMEM44, NIPA2, C1QB, BID, PTPN12, ELP5, PEDS1, SERPINB5, TCF3, FAT1, SKI, TM7SF3, MCM5, SEC24D, LNPK, RCOR1, SLC43A3, LDLRAD4, ALG3, ITGB1, CIT, MED14, GPRC5A, NUDT1, SERINC2, IRF9, LMNB1, KPNA1, WDFY1, KDELR3, CHST11, NCKAP1L, SERGEF, ST6GAL1, EAF1, YWHAG, EDIL3, ARPC5, USP39, RNF24, ITGB1BP1, SLC25A13, PRKAR2A, CD68, PEPD, INHBA, PLXDC1, HLA-DOA, FADD, SEPTIN6, TCERG1, RORA, MACF1, TSC22D2, PPM1G, SLC25A24, SLC75A1, PSMD2, TTL, CBFB, AKNA, BTBD9, SOCS3, LAMA4, MTMR10, DAPP1, IDH3B, CEBPG, FAM114A1, CD1C, KCTD7, PSTPIP2, CSF1R, MAP4K5, LOXL1, ANXA2, STIL, NUAK1, ATL3, SLC35F5, PGM2L1, TRIM29, FAM120A, PIM2, CAPN1, PEX1, POGLUT2, KLF7, SELENOM, MAP7D1, TP53RK, FXYD3, UNC119, DUSP6, KIAA0930, CAMK2N1, ITGB7, PTGIS, QTRT2, OSBPL5, LYZ, RHOA, LPCAT4, SLC24A4, MPV17L2, ANKFY1, ADA, MMP9, TEX11, SEMA4B, TTYH3, VASH2, IDH3G, DTNBP1, PCDH7, DDHD1, TERF2, C5AR1, IL1RN, TMEM248, THEMIS2, HMGXB4, ITPR3, RXYLT1, CCND3, TPX2, ADGRE2, UACA, RUNX2, GPKOW, SNRPD3, PPP1R16B, PYGL, DVL3, CPEB2, PFDN1, POSTN, PKM, HEBP2, SPG11, KLC1, ERBB2, ABI3, STK39, MDK, SLC12A6, PSMB8, CRKL, TRAPPC10, FCGR2B, CPSF2, F2R, UBQLN2, FAM168B, GNG10, KBTBD2, TET2, RAB6A, B3GALNT1, PIGO, CD81, GNA13, THBS2, RUNX1, GOLPH3, NUP214, NUSAP1, ASB13, PIP5K1C, HERC6, EDNRA, TNFSF13, STRN3, SHC1, SLA, COPZ2, SEMA3A, CORO1A, TBXAS1, GSS, LHFPL2, MALL, SLC2A1, PPP4C, MED28, USP6NL, CDKN3, CLSTN1, SULF1, RAI14, RASA1, CCSER2, ANKRD13C, PCGF1, SPRED1, CDH11, KRT19, FAABTP, PRRC2A, TNFSF11, BARD1, MEX3C, PTPN14, SLC9A9, LAT, THBS1, CAMK2G, SLK, MYOF, ADAM19, TXNDC9, PON2, VASP, STK17B, GNS, UBE2C, SLC24A3, STARD5, STEAP2, UGCG, IFI30, CAND1, IL12RB1, HDAC6, FMNL1, LAYN, SPIN1, CXCL16, SNIP1, ILRUN, MGAT2, TGM2, ABCC4, PTPRG, IPPK, LAIR1, SPOP, MRPS16, DACT1, COL14A1, HACE1, CMTM3, GATA1, PYGB, SEC23A, ATP8B2, IGSF6, IL10, GMFB, TMT1B, MKI67, PSD3, TTYH1, PCDH1, HP1BP3, PIK3R5, ABR, CTSD, MGLL, GRHL1, ATP6V1B2, HK2, HNRNPLL, MBOAT2, RTKN2, EGLN3, EPHB4, MCM6, MLKL, PRELID3B, NR2F2, CELSR1, PLXNA3, MALT1, BSG, NLGN4X, DHX16, AMIGO2, ROBO1, LMNA, ARL13B, VCF1, GFPT2, COL2A1, SLC17A5, SGIP1, DOCK10, IMMT, NFATC2IP, ZFC3H1, PHACTR2, CPZ, PRDM4, TPP1, TNFRSF21, IMPDH1, TYROBP, ZYX, RUMY4, DSN1, CNN3, MAGOHB, ESYT2, SGO2, PFKP, ATAD2, DDX39A, SPN, RAB8B, SPAG5, LOXL2, RAD1, CNRIP1, GLA, HGS, SH3PXD2A, REST, DCTPP1, POGK, CLDN11, PSMA7, BTN3A1, STAMBPL1, UBE2L6, IQGAP1, EFNA5, SYNJ1, SBNO2, CDCP1, HOMER3, UQCR11, RAB5IF, MAT2B, FIBP, PARN, SLC35B3, RACGAP1, BHLHE41, MAP3K4, PCSK6, SLC39A1, MFSD11, MDFIC, SULF2, MICOS10, CCDC71L, ADAMTS2, CCDC68, TCF4, BAK1, STOM, SDCBP, CLMP, VEGFC, GNA15, PARVA, PLXDC2, NF1, OXCT1, FAR2, TNPO2, RAB22A, PLA2R1, RBM12, CAB39, LTBP2, BUB1, AP1S3, TSPAN1, SLC37A1, CD55, HPS4, UBE2D1, SLAMF7, ITGA5, YTHDF1, OTULIN, SCAMP2, OPN3, ITGA11, ADAM22, MYO5A, AMFR, IFI6, UBE2Q2, MMP19, ZDHHC7, EXPH5, SH3BGRL3, STAM, LGALS4, MCMBP, TGFBI, SDR16C5, PPP2R5D, HERC4, LIPA, PPARD, SEMA7A, SRSF1, PSMF1, PLCD3, LRP1, CUL4A, CAPRIN1, ZDHHC9, LPIN2, PSME4, PHLDA3, TGFBR1, GNAI2, CKAP2, KIAA1217, ADAM15, PNMA1, AKR1B1, VCAN, JPT1, SLC36A1, UBAC2, ECM1, CAMK2D, TGFB1I1, FERMT2, SFXN3, WIPF1, SLC44A4, SUN1, CUEDC1, ROCK2, CENPF, UBE2J1, EHMT1, GAL3ST4, IGFBP3, CEMIP, THUMPD1, NID2, RHBDL2, SLC38A6, ITGA4, RDH10, BIRC5, CEACAM5, JAML, PER1, PPP2R2A, TMC5, CTSB, RIC1, TNIP2, SYNJ2, SRD5A1, PRMT5, TMCC3, RPS6KA2, COL5A2, FN1, TDP1, SLC7A7, AKT1, EXT1, OSBPL10, REXO1, RTCB, SPOCK1, PRR15, MYO9A, ENOX2, ZNF23, CRABP2, CERS2, LGALS3BP, F3, EIF4ENIF1, FEM1C, SHCBP1, APH1A, SCEL, SYTL2, LGR5, VAC14, ARF4, CTNNAL1, COL6A2, APOL4, CTDSPL, HVCN1, ACER3, PTPN6, OCIAD2, DESI2, TMIGD3, WEE1, RGS10, PRELP, LMCD1, DCUN1D3, LAMC2, OLFML2B, IDI1, COMP, C3AR1, GET3, MINDY3, RNF135, UBASH3B, AMPD3, SLC38A1, AGO3, NSD3, BUB3, MBNL3, PLAUR, EFHD2, SAMSN1, ADH5, COL1A1, PLAU, PI4K2A, CCL19, CCNA2, TNC, SMURF1, PPP6R1, PPP2R3C, ALS2, STMN1, CEP97, ROR2, SGPL1, ARPC2, GBP5, CELF2, BTBD10, NLRC5, HOXB2, CKAP4, KPNB1, CDH3, SEMA3C, TMEM255A, RAC2, WDR77, ZDHHC20, CPPED1, SLFN11, DMXL2, RAB4B, TTC39B, SACK1D, TES, SAP130, PLOD2, RFTN1, ITGAM, GALNT5, IL15RA, TMPRSS3, GSG1L, HNRNPAB, ZNF304, STK26, STK38L, TGOLN2, SH3KBP1, DOP1B, U2AF2, NOTCH3, CAPG, ACSL5, CSTB, MYD88, HNRNPF, INPP5D, AURKB, RAN, DR1, OAS3, ITGA3, ARF6, WDR12, DIAPH2, BASP1, CNOT11, COL11A1, LRRC32, TMEM156, CAPN5, FUOM, MRPL42, MARCKSL1, KCNN4, PANK2, FTSJ1, MRPL17, TNIP1, AUP1, BAIAP2, PTK6, MAOB, CTNND1, C1QTNF5, COL5A1, OSBPL7, DNASE1L1, STX10, LTBP1, TRAPPC8, IRAG1, KAT6A, ASAH1, CD27, PDK1, TWF2, LPAR1, LAMB1, MFSD12, EZH2, LRCH1, GTPBP1, ATP6AP2, ABCC3, NXPE3, ITGB2, DHCR7, FAM168A, TARBP2, MPC2, CDC42, KIF18A, TRIB2, MICALL2, XPO5, FLNA, ACAP2, HCK, IL10RA, JUP, MRPL19, TOP1, NFKBIB, ATP6V1F, CDK2AP1, CCNB1, NHS, CCNB2, MYADM, NUF2, WNT5A, CDCA7, PPP2R5E
Column: 41598_2017_3354_MOESM3_ESM.xls-2C-skipped_genes_1155
Caption: in total, 2,816 differentially spliced probe-sets, representing 1,354 protein-coding genes, were identified (Supplementary Table **S2A**)  Supplementary Table S2

Genes (26): PPP3CA, SEMA4B, GNAI2, ITGB1, RASA1, EFNB2, EPHB4, EFNA5, PLXNC1, SEMA6B, RGS3, SEMA3A, UNC5B, SEMA4A, RHOA, ROBO1, NRAS, SEMA3C, SEMA7A, MET, RAC2, PLXNA3, ROCK2, NFAT5, CDC42, ABLIM3
Column: 41598_2017_3354_MOESM3_ESM.xls-2D-Unnamed_5; 41598_2017_3354_MOESM3_ESM.xls-2D-Unnamed_6
Caption: in total, 2,816 differentially spliced probe-sets, representing 1,354 protein-coding genes, were identified (Supplementary Table **S2A**)  Supplementary Table S2

Genes (368): TAP1, TGFB1I1, STAM, ADAM8, KCNN4, SRI, PAQR8, FCGR2B, ROBO1, PTPRA, CTSB, RAB8A, TNFSF13, B3GNT3, ABCC4, CCR7, RAB4B, PON2, BAIAP2, EPB41L3, TMIGD3, HLA-DRA, PLIN2, C3AR1, GNA15, FAM120A, CAMK2D, DPYSL3, SLK, CD81, ADCY7, ITGA3, COL1A2, SEPTIN9, FADD, CGN, STRN, ITGA4, HDAC6, FHL2, PLSCR1, PARVA, GPR68, CDCP1, SLC4A11, CD6, AMIGO2, IGSF6, KCTD5, TRIM27, PEX14, LRRC32, JUP, SDC1, COL6A3, CLMP, BACE1, SH3KBP1, STRA6, SHC1, EFNA5, SEMA4A, KIF18A, ADA, COPA, ENOX2, ITGA11, PLXND1, SDCBP2, SMURF1, BST2, RFTN1, PLIN3, COL1A1, CSMD2, TGFBR1, SSH1, ERBB2, ADAM12, SLC38A6, ANXA6, STOM, AP1S2, ARF6, NTM, LPAR1, TGOLN2, STRN3, CD180, SLC16A3, CNNM4, NRP2, FERMT2, SLC36A1, LMNA, SPN, LAMB1, ABCC3, CD48, GJB2, CD109, DMXL2, TES, ABCA3, DNAJC5, CD27, CSF2RB, ACTR3, TRPV2, STEAP2, CD83, RAB11A, FLNA, PIP5K1C, VAMP3, NLGN4X, HLA-DOA, ATP1B3, AKT1, NINJ2, GBP5, CAPN10, CD55, RHOA, TNS4, PIK3C2B, MAOB, CLSTN1, HGS, ATP6V1B2, ITPR3, MUC4, GPRC5A, SLC16A1, TYROBP, MRGPRF, LCK, LAT, CXCL16, SLC2A5, LAMC2, CD8A, ESYT2, SEMA7A, PERP, LGALS4, APLP2, ADGRG6, CSK, ADAM28, IL10RA, ADGRF1, COPE, CDHR2, ATP4A, ITGAV, CDH3, JAML, PDPN, CD47, CDH6, IQGAP1, ZYX, PLXNA3, SERPINE1, MET, SYNE2, IL12RB1, VAV3, CAPNS1, AIF1, G6PD, TRIM25, ID1, MACF1, RGS3, AXL, GBP2, GPR176, SKAP2, CAMK2N1, AUP1, BASP1, ASAP2, NOD2, PTPRG, CALM3, CD28, GNA13, COL6A2, MALL, NRAS, PFDN1, ITGA5, CTNND1, PRKAR2A, TTYH3, CD1C, SGCD, SIRPG, RAB23, P2RX1, CELSR1, PTGER2, RHOG, ROCK2, LAYN, DNM2, PLEC, FNBP1, PHLDA3, PCDH7, MUC13, ITGAM, HOMER3, ARHGEF1, COL6A1, B2M, DCHS1, TNFSF15, CDC42, MPZL1, PTPRR, RXYLT1, CEACAM5, MTDH, EDNRA, OSMR, SYTL2, CD58, DENND1A, SEPTIN3, LDLRAD4, RASA1, LY75, F2R, DAGLB, DSG1, PTPRE, NOTCH3, SDCBP, LGR5, CTNNAL1, FAT1, CD2, ADGRE2, GORASP1, ATP6AP2, IRS1, TOMM34, NCKAP1L, SLC12A6, PPP1R16B, EPS8, PLA2R1, EPHB4, SYNJ2, FERMT1, GOLPH3, ITGB4, PARVG, PSENEN, STS, SIGLEC10, CA9, CALD1, TGFBR2, C5AR1, PSD3, SLC25A13, GNAI2, STK39, CLTB, PCDH18, BBS2, ARPC2, CAPRIN1, THBS1, RTKN2, CR1, CLDN11, BSG, GABRP, HPN, PLPP2, TM7SF3, EVL, SLC7A7, CD68, TPBG, STYK1, ITGB1, SLC17A5, TSPAN15, KRT19, CORO1A, FXYD3, PTK2B, ANXA2, UBQLN2, FCMR, DMD, SLC7A5, VASP, TRPM2, COL17A1, LRP1, ROR2, ADGRE5, MYOF, PCDH1, LAMA3, MICALL2, LY6E, SLC38A1, RAB8B, COPZ2, LAIR1, QKI, FN1, CAPN1, RAB5C, ITGB2, CSF1R, ARRB2, PLAUR, OPN3, CD3E, SORBS3, APBB1IP, ABCA1, AGPAT1, SLC39A1, SLC2A14, TNFSF11, ADGRA2, LRP8, SEC23IP, PTGS1, TTYH1, ARF4, APH1A, MAST2, TGM2, ITGB7, DTNBP1, MARCKSL1, HLA-DMA, CDH11, SYNC, BCL10, IFNAR2, SLC2A1, F3, AP1S3, PTPRJ, GPR35, SLC20A1, FCGR3A, EFNB2, RAB22A, CD96, PLAU, CD38, TRIP6, RELL1, SPRED1, PLXNC1
Column: 41598_2017_3354_MOESM3_ESM.xls-2F-Supplementary_Table_S2F_369_surface_protein_coding_genes_determined_by_Gene_Ontology_cellular_component_CC_terms
Caption: in total, 2,816 differentially spliced probe-sets, representing 1,354 protein-coding genes, were identified (Supplementary Table **S2A**)  Supplementary Table S2

Paper: PMC5462735 (part 2 of 7)
